Paper: PMC6805450
Source: Rummagene, which extracts columns of genes from supplementary tables. Genes are given as human symbols even where the study used another organism, and not in the table's order.

Column: 13059_2019_1838_MOESM5_ESM.xlsx-Sheet1-genesymbol
Caption: Meanwhile, we found 42 severer variants (**5**)  Additional file 5: Table S4. The list of Mendelian-inherited disease variants showing large differentiation between ancestries (DiffAnces > 0.1)
Genes (23): ABCA12, ABCC6, ACKR1, ALDH2, ASPA, BCL11A, BLK, CCDC170, CCL2, CCR5, CD4, CST3, GATA4, GCDH, IRGM, KLKB1, MBL2, PTH, PTPRJ, SAA1, SLC67A1, STOX1, WFS1

Column: 13059_2019_1838_MOESM4_ESM.xlsx-Sheet1-genesymbol
Caption: of 72 very severe variants (62 pathogenic variants and 10 likely pathogenic variants) and 20,27**4**  Additional file 4: Table S3. The list of Mendelian-inherited disease variants showing large differentiation between populations (Diffpop > 0.1)
Genes (46): ABCA12, ABCC6, ACKR1, ALDH2, AMPD1, ANK1, ASPA, BCL11A, BLK, CCDC170, CCL2, CCR5, CD4, CRH, CST3, EHBP1, EPHA2, FGFR4, GATA4, GCDH, GHRL, GJB2, HBB, HFE, HTT, IER3IP1, IL4R, IRGM, KLKB1, LDLR, MBL2, MSH6, NOD2, NUCB2, PLA2G7, PRSS1, PTH, PTPRJ, RMND1, SAA1, SLC67A1, SRGAP2, STK11, STOX1, TUBB2B, WFS1
